Source: Rummagene, which extracts columns of genes from supplementary tables. Genes are given as human symbols even where the study used another organism, and not in the table's order.

Genes (56): A2M ACTG1 ADIPOQ AFM ANPEP APOA2 APOA4 APOH ATRN BCHE C1R C1S C4BPA C4BPB C6 C7 CD109 CD14 CFD CFH CFI CLEC3B CLU COL6A3 COMP CPN2 CRTAC1 CTBS ECM1 F12 F13A1 F2 F5 F9 GPLD1 GSN HABP2 IGF2 IGFBP3 KLKB1 KNG1 LAMP2 LUM LYVE1 PCOLCE PLG RARRES2 S100A8 SELENOP SERPINA7 SERPINF1 SERPINF2 TNXB VASN VCAM1 VTN
Column: sbx075.nxml--Gene_Names
Caption: controls (P < .05), following adjustment for gender and BMI as covariates (see results, **table 2**)  Differential Protein Expression in Psychotic DisorderA2MTNXBIGHMCLEC3BBCHEGSNECM1IGF2C4BPBCTBSSERPINA7VCAM1LUMGPLD1HABP2IGHG3SEPP1CFHSERPINF1F5F9IGFBP3F12CFDCFILAMP2CRTAC1PCOLCEAFMPLGCOL6A3C7APOA2CD109ACTG1CD14KLKB1KNG1SERPINF2C1SF2APOA4IGKV2D-40LYVE1F13A1S100A8ANPEPVTNC4BPAAPOHC6C1RCLUCOMPCPN2ADIPOQATRNVASNRARRES2

Paper: PMC5814944
